Paper: PMC10776601 (part 41 of 47)
Source: Rummagene, which extracts columns of genes from supplementary tables. Genes are given as human symbols even where the study used another organism, and not in the table's order.

Column: 41598_2024_51427_MOESM2_ESM.xlsx-16_shMfn1_TMZ_Jensen_Enrichr-Unnamed_327
Caption: DMSO and shMfn1 TMZ cells, respectively, detected in three replicates per condition (Supplementary Dataset **S1**)  Supplementary Dataset S1
Genes (18): ACTBL2, AHSA1, CDC42, GAPDH, IDE, MANF, MCM2, NAA25, PHGDH, PURB, RBBP4, RPS26, SELENBP1, SORD, SRI, SRRM1, TAGLN2, VDAC1

Column: 41598_2024_51427_MOESM2_ESM.xlsx-16_shMfn1_TMZ_Jensen_Enrichr-Unnamed_328
Caption: DMSO and shMfn1 TMZ cells, respectively, detected in three replicates per condition (Supplementary Dataset **S1**)  Supplementary Dataset S1
Genes (18): AHSA1, ALDH9A1, CCT6A, CDC42, CST3, GANAB, LAP3, MAPK1, MCM2, NIF3L1, NPC2, PKM, PRPF19, RAC1, RPS26, SELENBP1, U2AF2, VDAC1

Column: 41598_2024_51427_MOESM2_ESM.xlsx-16_shMfn1_TMZ_Jensen_Enrichr-Unnamed_329
Caption: DMSO and shMfn1 TMZ cells, respectively, detected in three replicates per condition (Supplementary Dataset **S1**)  Supplementary Dataset S1
Genes (18): ACTBL2, AP2A2, BPNT1, BTD, CAP1, FUBP1, GANAB, LAP3, LCP1, LMNA, MTPN, PKM, PRPS2, PUF60, RBBP7, RPS25, SELENBP1, TLN2

Column: 41598_2024_51427_MOESM2_ESM.xlsx-16_shMfn1_TMZ_Jensen_Enrichr-Unnamed_330
Caption: DMSO and shMfn1 TMZ cells, respectively, detected in three replicates per condition (Supplementary Dataset **S1**)  Supplementary Dataset S1
Genes (18): ACTBL2, CALU, CCT3, CCT8, EIF4E, GANAB, HNRNPA1, KARS1, LAMA5, NPC2, PPP3CA, RAB1A, RBBP4, RBBP7, SLC25A5, TF, TLN2, TTLL12

Column: 41598_2024_51427_MOESM2_ESM.xlsx-16_shMfn1_TMZ_Jensen_Enrichr-Unnamed_331
Caption: DMSO and shMfn1 TMZ cells, respectively, detected in three replicates per condition (Supplementary Dataset **S1**)  Supplementary Dataset S1
Genes (18): BUB3, CCT2, DCPS, DNAJC9, EIF4E, GAPDH, GRB2, HDAC2, HNRNPA1, MTPN, NPC2, PPA1, RPS28, SYNCRIP, TLN1, TTLL12, U2AF2, WASF2

Column: 41598_2024_51427_MOESM2_ESM.xlsx-16_shMfn1_TMZ_Jensen_Enrichr-Unnamed_332
Caption: DMSO and shMfn1 TMZ cells, respectively, detected in three replicates per condition (Supplementary Dataset **S1**)  Supplementary Dataset S1
Genes (18): CANT1, CCT5, CDV3, DNAJC9, EIF4B, EIF4E, H4C1, LCP1, PDLIM5, PFN1, RBBP7, RPS23, SMPDL3A, TAGLN2, TLN1, UCHL1, UGGT1, USP14

Column: 41598_2024_51427_MOESM2_ESM.xlsx-16_shMfn1_TMZ_Jensen_Enrichr-Unnamed_333
Caption: DMSO and shMfn1 TMZ cells, respectively, detected in three replicates per condition (Supplementary Dataset **S1**)  Supplementary Dataset S1
Genes (18): CCT4, CRK, DBNL, ECM1, EIF4E, HDAC2, LAP3, LCP1, MAPK3, MARCKSL1, PFN1, ROCK2, RPS27, SDC4, SLC25A5, UGGT1, WASF2, XPO1

Column: 41598_2024_51427_MOESM2_ESM.xlsx-16_shMfn1_TMZ_Jensen_Enrichr-Unnamed_334
Caption: DMSO and shMfn1 TMZ cells, respectively, detected in three replicates per condition (Supplementary Dataset **S1**)  Supplementary Dataset S1
Genes (17): AKR1A1, ALDH9A1, C1QBP, CBR3, CYB5A, DAZAP1, DCTN2, DUT, GAPDH, MARCKSL1, RPL27A, SDC4, SLC25A5, TLN1, TWF1, WASF2, WBP2

Column: 41598_2024_51427_MOESM2_ESM.xlsx-16_shMfn1_TMZ_Jensen_Enrichr-Unnamed_335
Caption: DMSO and shMfn1 TMZ cells, respectively, detected in three replicates per condition (Supplementary Dataset **S1**)  Supplementary Dataset S1
Genes (18): CACYBP, CYB5A, DCTN1, DUT, EIF4B, EZR, GAPDH, GRB2, HIBADH, MARCKSL1, PRPS2, RAB1B, SDF4, SMPDL3A, TSNAX, TWF1, TXN, TXNRD1

Column: 41598_2024_51427_MOESM2_ESM.xlsx-16_shMfn1_TMZ_Jensen_Enrichr-Unnamed_336
Caption: DMSO and shMfn1 TMZ cells, respectively, detected in three replicates per condition (Supplementary Dataset **S1**)  Supplementary Dataset S1
Genes (17): AMPD2, ATP5PO, CRK, CTSZ, DCTN3, DUT, MARCKSL1, MET, MTPN, NPM1, PHGDH, RPS20, SDC4, SRSF1, TXN, TXNL1, TXNRD1

Column: 41598_2024_51427_MOESM2_ESM.xlsx-16_shMfn1_TMZ_Jensen_Enrichr-Unnamed_337
Caption: DMSO and shMfn1 TMZ cells, respectively, detected in three replicates per condition (Supplementary Dataset **S1**)  Supplementary Dataset S1
Genes (16): AKR1B1, ALDH9A1, ATP5PO, CALR, DHX9, DUT, ERAP1, GSPT1, MAT2B, NQO2, QSOX1, RAB1A, SMPDL3A, TXNRD1, TYRP1, UCHL3

Column: 41598_2024_51427_MOESM2_ESM.xlsx-16_shMfn1_TMZ_Jensen_Enrichr-Unnamed_338
Caption: DMSO and shMfn1 TMZ cells, respectively, detected in three replicates per condition (Supplementary Dataset **S1**)  Supplementary Dataset S1
Genes (16): ADRM1, AP2A1, ATP1A1, CANT1, CRK, GSPT1, PRPS2, RAC1, RENBP, RPS21, SNX3, SORT1, SRI, TXN, TXNL1, TXNRD1

Column: 41598_2024_51427_MOESM2_ESM.xlsx-16_shMfn1_TMZ_Jensen_Enrichr-Unnamed_339
Caption: DMSO and shMfn1 TMZ cells, respectively, detected in three replicates per condition (Supplementary Dataset **S1**)  Supplementary Dataset S1
Genes (17): ALDH9A1, ATP5PO, ERAP1, IDE, MTPN, PCBP1, PPM1F, PTGES3, PTPN11, RAB1B, RHOA, RPS23, SGTA, SNX3, SPTAN1, THBS1, TXNL1

Column: 41598_2024_51427_MOESM2_ESM.xlsx-16_shMfn1_TMZ_Jensen_Enrichr-Unnamed_340
Caption: DMSO and shMfn1 TMZ cells, respectively, detected in three replicates per condition (Supplementary Dataset **S1**)  Supplementary Dataset S1
Genes (17): APRT, CTSB, ERAP1, GSPT1, LAMB1, NAGA, NRP2, PCBP1, PCBP2, PPM1F, PRPF19, PRPS2, RAB1A, SORBS1, SRM, SRSF1, TPD52L2

Column: 41598_2024_51427_MOESM2_ESM.xlsx-16_shMfn1_TMZ_Jensen_Enrichr-Unnamed_341
Caption: DMSO and shMfn1 TMZ cells, respectively, detected in three replicates per condition (Supplementary Dataset **S1**)  Supplementary Dataset S1
Genes (18): ADRM1, AP2A2, ASL, CANT1, CDC42, CDV3, CLIC4, ENAH, HNRNPAB, MTPN, NAGA, NCALD, PCBP2, PPP1CA, PTPN11, RPL35A, SNX3, TYRP1

Column: 41598_2024_51427_MOESM2_ESM.xlsx-16_shMfn1_TMZ_Jensen_Enrichr-Unnamed_342
Caption: DMSO and shMfn1 TMZ cells, respectively, detected in three replicates per condition (Supplementary Dataset **S1**)  Supplementary Dataset S1
Genes (18): ASL, ASS1, ATOX1, DBNL, GDI1, HNRNPA2B1, HNRNPAB, MAP4, PPP3CA, PTPN11, RAB1A, RAB1B, RPL35A, SELENBP1, SNX1, STRAP, STRN3, VPS4A

Column: 41598_2024_51427_MOESM2_ESM.xlsx-16_shMfn1_TMZ_Jensen_Enrichr-Unnamed_343
Caption: DMSO and shMfn1 TMZ cells, respectively, detected in three replicates per condition (Supplementary Dataset **S1**)  Supplementary Dataset S1
Genes (17): AKR1A1, ALDOC, AP2A1, ASS1, ATOX1, CANT1, CPPED1, GANAB, HSPD1, MAP4, PRCP, SNX2, SNX5, SRSF1, SYNCRIP, TCEA1, TPD52L2

Column: 41598_2024_51427_MOESM2_ESM.xlsx-16_shMfn1_TMZ_Jensen_Enrichr-Unnamed_344
Caption: DMSO and shMfn1 TMZ cells, respectively, detected in three replicates per condition (Supplementary Dataset **S1**)  Supplementary Dataset S1
Genes (18): ASS1, ATP6V1C1, CACYBP, CPPED1, DNAJA1, HDGF, HNRNPAB, IDE, PABPC1, PCBP1, PDLIM1, PUF60, RAB10, RAB1B, SNX5, SRI, UCHL1, VPS4A

Column: 41598_2024_51427_MOESM2_ESM.xlsx-16_shMfn1_TMZ_Jensen_Enrichr-Unnamed_345
Caption: DMSO and shMfn1 TMZ cells, respectively, detected in three replicates per condition (Supplementary Dataset **S1**)  Supplementary Dataset S1
Genes (18): ATOX1, ATP6V1C1, CDC42, DNAJA1, EIF3M, GANAB, MFGE8, MPI, PCBP2, PRCP, PRPF19, RAB10, RBBP4, SOD1, SPTBN1, SRSF1, UCHL3, XPO1

Column: 41598_2024_51427_MOESM2_ESM.xlsx-16_shMfn1_TMZ_Jensen_Enrichr-Unnamed_346
Caption: DMSO and shMfn1 TMZ cells, respectively, detected in three replicates per condition (Supplementary Dataset **S1**)  Supplementary Dataset S1
Genes (17): ALDOA, AP2A2, ASS1, C1QBP, CAND1, DNAJA1, EFTUD2, FIS1, MAP4, NAP1L4, PFKL, RENBP, SELENBP1, SPTBN1, SRI, U2AF2, VPS4A

Column: 41598_2024_51427_MOESM2_ESM.xlsx-16_shMfn1_TMZ_Jensen_Enrichr-Unnamed_347
Caption: DMSO and shMfn1 TMZ cells, respectively, detected in three replicates per condition (Supplementary Dataset **S1**)  Supplementary Dataset S1
Genes (16): APRT, CDC42, DNAJA1, FIS1, GANAB, KHSRP, LIF, MAPRE1, MARCKS, MAT2A, PFKL, PPP3CA, PRCP, RBBP7, SDF4, SNX5

Column: 41598_2024_51427_MOESM2_ESM.xlsx-16_shMfn1_TMZ_Jensen_Enrichr-Unnamed_348
Caption: DMSO and shMfn1 TMZ cells, respectively, detected in three replicates per condition (Supplementary Dataset **S1**)  Supplementary Dataset S1
Genes (17): ATP6V1C1, CANX, CD44, EIF3M, EIF4E, HADH, HARS2, HNRNPA1, LIF, MARCKS, PHGDH, PSAT1, RBBP4, SELENBP1, SRI, SYNCRIP, VAPA

Column: 41598_2024_51427_MOESM2_ESM.xlsx-16_shMfn1_TMZ_Jensen_Enrichr-Unnamed_349
Caption: DMSO and shMfn1 TMZ cells, respectively, detected in three replicates per condition (Supplementary Dataset **S1**)  Supplementary Dataset S1
Genes (17): ACTR1A, CDC42, DYNC1I2, EIF3I, EIF3L, EIF4E, GANAB, HARS2, PAICS, PDIA3, PFKL, PSAT1, QSOX1, SPTBN1, STRAP, U2AF2, WASF2

Column: 41598_2024_51427_MOESM2_ESM.xlsx-16_shMfn1_TMZ_Jensen_Enrichr-Unnamed_350
Caption: DMSO and shMfn1 TMZ cells, respectively, detected in three replicates per condition (Supplementary Dataset **S1**)  Supplementary Dataset S1
Genes (17): ALDOC, CCL5, CSTB, EIF3I, EIF4B, HINT1, IMPDH2, MANF, MARCKS, NAA25, PAICS, PCOLCE, PSAT1, RAC1, SELENBP1, SNX6, UGGT1

Column: 41598_2024_51427_MOESM2_ESM.xlsx-16_shMfn1_TMZ_Jensen_Enrichr-Unnamed_351
Caption: DMSO and shMfn1 TMZ cells, respectively, detected in three replicates per condition (Supplementary Dataset **S1**)  Supplementary Dataset S1
Genes (17): ACTR1B, AIMP1, CTSA, EIF3I, GANAB, GLOD4, HNRNPA1, IMPDH2, MANF, MAPK1, MAPRE1, MARCKSL1, PCNA, SDF2, TRNT1, VAPA, WASF2

Column: 41598_2024_51427_MOESM2_ESM.xlsx-16_shMfn1_TMZ_Jensen_Enrichr-Unnamed_352
Caption: DMSO and shMfn1 TMZ cells, respectively, detected in three replicates per condition (Supplementary Dataset **S1**)  Supplementary Dataset S1
Genes (17): AHCY, AIMP1, CCL5, CD44, CYB5A, DNAJA2, DUT, EIF3L, EIF4E, FIS1, GLOD4, IMPDH2, RBBP7, RPS26, SDHA, SPTAN1, XPO1

Column: 41598_2024_51427_MOESM2_ESM.xlsx-16_shMfn1_TMZ_Jensen_Enrichr-Unnamed_353
Caption: DMSO and shMfn1 TMZ cells, respectively, detected in three replicates per condition (Supplementary Dataset **S1**)  Supplementary Dataset S1
Genes (18): AIMP2, BUB3, CST6, CTSB, DNAJA2, DYNC1I2, EIF3H, GLOD4, HNRNPA1, MARCKSL1, PDIA6, PSAT1, RAC1, RPS26, STUB1, TXNRD1, UGGT1, XRCC5

Column: 41598_2024_51427_MOESM2_ESM.xlsx-16_shMfn1_TMZ_Jensen_Enrichr-Unnamed_354
Caption: DMSO and shMfn1 TMZ cells, respectively, detected in three replicates per condition (Supplementary Dataset **S1**)  Supplementary Dataset S1
Genes (17): AIMP2, CDV3, CLIC1, COX6B1, DNAJA2, DUT, EIF3H, EIF3I, EIF4E, GALM, NAPG, RCC2, RPS25, STUB1, STX12, TXNL1, WASF2

Column: 41598_2024_51427_MOESM2_ESM.xlsx-16_shMfn1_TMZ_Jensen_Enrichr-Unnamed_355
Caption: DMSO and shMfn1 TMZ cells, respectively, detected in three replicates per condition (Supplementary Dataset **S1**)  Supplementary Dataset S1
Genes (18): CCT3, CSTB, CYB5A, EIF3E, EIF3G, ERAP1, IMPDH2, MANBA, MANF, PDIA4, PTS, RPS25, RPS28, STUB1, SUGT1, TXNRD1, UGGT1, WASF2

Column: 41598_2024_51427_MOESM2_ESM.xlsx-16_shMfn1_TMZ_Jensen_Enrichr-Unnamed_356
Caption: DMSO and shMfn1 TMZ cells, respectively, detected in three replicates per condition (Supplementary Dataset **S1**)  Supplementary Dataset S1
Genes (18): ADRM1, CCT2, DBNL, EIF3A, EIF3E, EIF3H, EIF4B, GLOD4, GNAI2, MARCKSL1, PABPC1L, PCNA, RPL27A, RPS26, RPS28, TUFM, TXNL1, WASF2

Column: 41598_2024_51427_MOESM2_ESM.xlsx-16_shMfn1_TMZ_Jensen_Enrichr-Unnamed_357
Caption: DMSO and shMfn1 TMZ cells, respectively, detected in three replicates per condition (Supplementary Dataset **S1**)  Supplementary Dataset S1
Genes (18): AKR1A1, CALU, CRIP2, CST3, CYB5A, DBNL, DNAJA2, DUT, EIF3B, ERAP1, FUBP1, MAPK3, P4HB, PABPC1L, PROCR, PTPN11, RPL27A, STUB1

Column: 41598_2024_51427_MOESM2_ESM.xlsx-16_shMfn1_TMZ_Jensen_Enrichr-Unnamed_358
Caption: DMSO and shMfn1 TMZ cells, respectively, detected in three replicates per condition (Supplementary Dataset **S1**)  Supplementary Dataset S1
Genes (17): ANGPT2, CACYBP, CALU, CUL4B, DNAJB11, EIF3E, EIF3G, GNAI2, LIMA1, MARCKSL1, NAGA, P4HB, PFKM, PRMT1, RPS20, RRM2, TPD52L2

Column: 41598_2024_51427_MOESM2_ESM.xlsx-16_shMfn1_TMZ_Jensen_Enrichr-Unnamed_359
Caption: DMSO and shMfn1 TMZ cells, respectively, detected in three replicates per condition (Supplementary Dataset **S1**)  Supplementary Dataset S1
Genes (17): CACYBP, DUT, EIF3H, EOGT, GRB2, HNRNPAB, LAMB2, LMNA, P4HB, PFKM, PURB, RPL35A, RPS20, RPS21, TPT1, TXNRD1, UCHL3

Column: 41598_2024_51427_MOESM2_ESM.xlsx-16_shMfn1_TMZ_Jensen_Enrichr-Unnamed_360
Caption: DMSO and shMfn1 TMZ cells, respectively, detected in three replicates per condition (Supplementary Dataset **S1**)  Supplementary Dataset S1
Genes (15): ANGPT2, APRT, ASS1, ATOX1, ATXN10, CCT8, CMPK1, CST3, PFKP, RPS21, RPS23, STUB1, TPT1, TXNL1, UCHL5

Column: 41598_2024_51427_MOESM2_ESM.xlsx-16_shMfn1_TMZ_Jensen_Enrichr-Unnamed_361
Caption: DMSO and shMfn1 TMZ cells, respectively, detected in three replicates per condition (Supplementary Dataset **S1**)  Supplementary Dataset S1
Genes (16): ADRM1, ASS1, CANX, CCT7, CPPED1, CTTN, ECM1, EIF3B, EIF3D, EIF3E, ERAP1, LIMA1, PFKP, PLAA, RPS23, TXNRD1

Column: 41598_2024_51427_MOESM2_ESM.xlsx-16_shMfn1_TMZ_Jensen_Enrichr-Unnamed_362
Caption: DMSO and shMfn1 TMZ cells, respectively, detected in three replicates per condition (Supplementary Dataset **S1**)  Supplementary Dataset S1
Genes (16): CUL4B, DAZAP1, DCPS, DNAJA1, ECM1, EIF3B, HNRNPH1, LAMB1, LMNA, NAGA, P4HB, PFKM, PPIB, RAB10, STRAP, TXNL1

Column: 41598_2024_51427_MOESM2_ESM.xlsx-16_shMfn1_TMZ_Jensen_Enrichr-Unnamed_363
Caption: DMSO and shMfn1 TMZ cells, respectively, detected in three replicates per condition (Supplementary Dataset **S1**)  Supplementary Dataset S1
Genes (17): ALDOC, ATXN10, CANX, CCT5, CCT8, CLIC4, CUL4B, DAZAP1, DNAJA1, EIF3A, EIF3M, EIF4A1, ERAP1, HIBADH, PPID, PTPN11, RPL35A

Column: 41598_2024_51427_MOESM2_ESM.xlsx-16_shMfn1_TMZ_Jensen_Enrichr-Unnamed_364
Caption: DMSO and shMfn1 TMZ cells, respectively, detected in three replicates per condition (Supplementary Dataset **S1**)  Supplementary Dataset S1
Genes (16): APP, ASS1, ATP6V1A, CCT4, CLIC4, CTSZ, DCPS, EIF3D, EIF4A1, HNRNPAB, MAPRE1, NAGA, OLA1, PFKL, STRAP, TPT1

Column: 41598_2024_51427_MOESM2_ESM.xlsx-16_shMfn1_TMZ_Jensen_Enrichr-Unnamed_365
Caption: DMSO and shMfn1 TMZ cells, respectively, detected in three replicates per condition (Supplementary Dataset **S1**)  Supplementary Dataset S1
Genes (15): AKR1B1, APP, CBR3, CCT5, CD44, CPPED1, ECI1, MARCKS, OLA1, PABPC1, PFKM, PFKP, RPL35A, RTN3, SOD1

Column: 41598_2024_51427_MOESM2_ESM.xlsx-16_shMfn1_TMZ_Jensen_Enrichr-Unnamed_366
Caption: DMSO and shMfn1 TMZ cells, respectively, detected in three replicates per condition (Supplementary Dataset **S1**)  Supplementary Dataset S1
Genes (16): AKR1B1, ASS1, CCT4, CD44, CUL4A, ECI1, EIF3A, EIF3B, IDE, IDI1, PITPNA, PSAT1, RAB10, RAB7A, TSNAX, VAPA

Column: 41598_2024_51427_MOESM2_ESM.xlsx-16_shMfn1_TMZ_Jensen_Enrichr-Unnamed_367
Caption: DMSO and shMfn1 TMZ cells, respectively, detected in three replicates per condition (Supplementary Dataset **S1**)  Supplementary Dataset S1
Genes (17): AP2A1, CBR3, CPPED1, CUL4B, DNAJA1, DYNC1H1, DYNC1I2, EIF3I, EIF3L, EIF3M, IDE, NAPA, NUDT5, PITPNA, PPP3CA, TPT1, VCP

Column: 41598_2024_51427_MOESM2_ESM.xlsx-16_shMfn1_TMZ_Jensen_Enrichr-Unnamed_368
Caption: DMSO and shMfn1 TMZ cells, respectively, detected in three replicates per condition (Supplementary Dataset **S1**)  Supplementary Dataset S1
Genes (16): DDX5, DYNC1I2, EIF4A2, IDE, IMPDH2, NQO2, NUDT5, PFKL, PFKP, PPP3CA, PSAT1, RAB10, STX12, SYNCRIP, TSNAX, UBE2L3

Column: 41598_2024_51427_MOESM2_ESM.xlsx-16_shMfn1_TMZ_Jensen_Enrichr-Unnamed_369
Caption: DMSO and shMfn1 TMZ cells, respectively, detected in three replicates per condition (Supplementary Dataset **S1**)  Supplementary Dataset S1
Genes (17): APP, COPA, CSTB, DNAJA1, DYNC1H1, EIF3B, EIF3I, EIF3L, GLOD4, HINT1, MARCKS, PRPF19, SORT1, STX12, SYNCRIP, TXNDC17, UBE2L3

Column: 41598_2024_51427_MOESM2_ESM.xlsx-16_shMfn1_TMZ_Jensen_Enrichr-Unnamed_370
Caption: DMSO and shMfn1 TMZ cells, respectively, detected in three replicates per condition (Supplementary Dataset **S1**)  Supplementary Dataset S1
Genes (16): AHCYL2, AP2A2, CUL4B, DNAJA2, EIF3I, HINT1, IMPDH2, LGALS3, NPM1, PCNA, PFKL, PSAT1, PTGES3, RBM8A, TXNDC17, UCHL1

Column: 41598_2024_51427_MOESM2_ESM.xlsx-16_shMfn1_TMZ_Jensen_Enrichr-Unnamed_371
Caption: DMSO and shMfn1 TMZ cells, respectively, detected in three replicates per condition (Supplementary Dataset **S1**)  Supplementary Dataset S1
Genes (17): CAPG, EIF3G, EIF3H, EIF3I, EIF4A2, GLOD4, HSD17B4, LGALS3, MARCKS, NQO2, PPP3CA, PSMD14, RPS14, SORBS1, SPARC, UCHL1, XPO1

Column: 41598_2024_51427_MOESM2_ESM.xlsx-16_shMfn1_TMZ_Jensen_Enrichr-Unnamed_372
Caption: DMSO and shMfn1 TMZ cells, respectively, detected in three replicates per condition (Supplementary Dataset **S1**)  Supplementary Dataset S1
Genes (17): APP, C1QBP, CRIP2, DNAJA2, ECI1, EIF3H, IMPDH2, NAPG, PPP1CA, PSAT1, PSMD13, RPS14, RPS17, SORT1, STUB1, SYNCRIP, XPO1

Column: 41598_2024_51427_MOESM2_ESM.xlsx-16_shMfn1_TMZ_Jensen_Enrichr-Unnamed_373
Caption: DMSO and shMfn1 TMZ cells, respectively, detected in three replicates per condition (Supplementary Dataset **S1**)  Supplementary Dataset S1
Genes (16): AHCYL2, BAX, C1QBP, CD81, DDX1, EIF3E, EIF3G, EIF3I, GLOD4, GNAI2, LGALS1, PREP, PTGES3, RPS17, SDF4, UCHL1

Column: 41598_2024_51427_MOESM2_ESM.xlsx-16_shMfn1_TMZ_Jensen_Enrichr-Unnamed_374
Caption: DMSO and shMfn1 TMZ cells, respectively, detected in three replicates per condition (Supplementary Dataset **S1**)  Supplementary Dataset S1
Genes (16): COPB1, DNAJA2, EIF3H, IFI30, IMPDH2, LGALS1, MPI, PABPC1L, PHGDH, PURB, RPS16, SDF4, SORBS1, SPARC, STUB1, XPO1

Column: 41598_2024_51427_MOESM2_ESM.xlsx-16_shMfn1_TMZ_Jensen_Enrichr-Unnamed_375
Caption: DMSO and shMfn1 TMZ cells, respectively, detected in three replicates per condition (Supplementary Dataset **S1**)  Supplementary Dataset S1
Genes (17): C1QBP, CST3, ECI1, EIF3E, EIF3H, GLOD4, NUDT5, P4HB, PEBP1, PHGDH, PNP, PPP1CA, PPP2CA, QSOX1, RPS16, RTN4, STUB1

Column: 41598_2024_51427_MOESM2_ESM.xlsx-16_shMfn1_TMZ_Jensen_Enrichr-Unnamed_376
Caption: DMSO and shMfn1 TMZ cells, respectively, detected in three replicates per condition (Supplementary Dataset **S1**)  Supplementary Dataset S1
Genes (17): CNN2, DNAJA2, EFTUD2, EIF3E, HNRNPA2B1, P4HB, PFKM, PNP, PREP, PURA, QSOX1, RAC1, SDF4, SH3BGRL, SNRPD2, STUB1, UBE2L3

Column: 41598_2024_51427_MOESM2_ESM.xlsx-16_shMfn1_TMZ_Jensen_Enrichr-Unnamed_377
Caption: DMSO and shMfn1 TMZ cells, respectively, detected in three replicates per condition (Supplementary Dataset **S1**)  Supplementary Dataset S1
Genes (17): CAP1, CREG1, EIF3E, EIF3F, EIF3H, IFI30, LGALS3, LMNA, P4HB, PHGDH, PLAU, RAC1, RPS19, SDCBP, SNRPD2, TCEA1, TPT1

Column: 41598_2024_51427_MOESM2_ESM.xlsx-16_shMfn1_TMZ_Jensen_Enrichr-Unnamed_378
Caption: DMSO and shMfn1 TMZ cells, respectively, detected in three replicates per condition (Supplementary Dataset **S1**)  Supplementary Dataset S1
Genes (17): ATXN10, CAP1, CCT3, CCT8, CTNNA1, DPP7, GPD1L, HDGF, KIF5B, NUDT5, PABPC1L, PFKP, PPP2R1A, QSOX1, RPS14, RPS19, STUB1

Column: 41598_2024_51427_MOESM2_ESM.xlsx-16_shMfn1_TMZ_Jensen_Enrichr-Unnamed_379
Caption: DMSO and shMfn1 TMZ cells, respectively, detected in three replicates per condition (Supplementary Dataset **S1**)  Supplementary Dataset S1
Genes (17): ARHGDIA, CCT2, CCT3, CCT8, DAG1, DCPS, EIF3B, EIF3D, EIF3E, LGALS1, MAN2A1, MPI, NAA15, P4HB, PPP2R1A, RAC1, UBE2L3

Column: 41598_2024_51427_MOESM2_ESM.xlsx-16_shMfn1_TMZ_Jensen_Enrichr-Unnamed_380
Caption: DMSO and shMfn1 TMZ cells, respectively, detected in three replicates per condition (Supplementary Dataset **S1**)  Supplementary Dataset S1
Genes (17): ARHGDIB, ATP6V1D, ATXN10, CCT2, CCT5, CCT7, CDV3, CUL4B, DAG1, EFTUD2, LGALS3, PABPC1L, PFKM, SDF2, SNRPD2, SNRPD3, SUGT1

Column: 41598_2024_51427_MOESM2_ESM.xlsx-16_shMfn1_TMZ_Jensen_Enrichr-Unnamed_381
Caption: DMSO and shMfn1 TMZ cells, respectively, detected in three replicates per condition (Supplementary Dataset **S1**)  Supplementary Dataset S1
Genes (17): CAPN2, CCT4, CDV3, DBNL, DCPS, EIF3A, EIF3C, EIF4A1, HMCN1, KHSRP, MYH10, P4HB, PFKM, RPS14, SNRPD3, SPTAN1, TRIM28

Column: 41598_2024_51427_MOESM2_ESM.xlsx-16_shMfn1_TMZ_Jensen_Enrichr-Unnamed_382
Caption: DMSO and shMfn1 TMZ cells, respectively, detected in three replicates per condition (Supplementary Dataset **S1**)  Supplementary Dataset S1
Genes (16): AKR1A1, APP, ATP6V1E1, ATXN10, CBR3, CCT5, CTSB, DBNL, EIF3D, HMCN1, HSPA9, KIF5B, LGALS1, RPL18A, SH3GL1, TPT1

Column: 41598_2024_51427_MOESM2_ESM.xlsx-16_shMfn1_TMZ_Jensen_Enrichr-Unnamed_383
Caption: DMSO and shMfn1 TMZ cells, respectively, detected in three replicates per condition (Supplementary Dataset **S1**)  Supplementary Dataset S1
Genes (15): AKR1A1, ATP6V1E1, CACYBP, CCT4, CDV3, FDPS, HADH, NSF, PFKM, PFKP, PPP2R1A, PTGDS, SNRPD2, SPARC, TSNAX

Column: 41598_2024_51427_MOESM2_ESM.xlsx-16_shMfn1_TMZ_Jensen_Enrichr-Unnamed_384
Caption: DMSO and shMfn1 TMZ cells, respectively, detected in three replicates per condition (Supplementary Dataset **S1**)  Supplementary Dataset S1
Genes (16): AMPD2, CACYBP, CHORDC1, DYNC1H1, ECI1, EIF3A, EIF3B, HSPA4, MANBA, NPM1, PDIA3, PTGDS, RPS11, TMOD3, TPT1, TRIM28

Column: 41598_2024_51427_MOESM2_ESM.xlsx-16_shMfn1_TMZ_Jensen_Enrichr-Unnamed_385
Caption: DMSO and shMfn1 TMZ cells, respectively, detected in three replicates per condition (Supplementary Dataset **S1**)  Supplementary Dataset S1
Genes (16): AMPD2, B2M, CBX3, CUL4B, DBNL, MAGOH, NPM1, NQO2, PDIA6, PFKP, PITPNA, RAN, RPL18A, RPS11, TMOD3, UCHL3

Column: 41598_2024_51427_MOESM2_ESM.xlsx-16_shMfn1_TMZ_Jensen_Enrichr-Unnamed_386
Caption: DMSO and shMfn1 TMZ cells, respectively, detected in three replicates per condition (Supplementary Dataset **S1**)  Supplementary Dataset S1
Genes (16): AKR1A1, ARFIP1, B2M, EIF3B, EIF4A1, EIF4A2, NONO, NUDT5, PCOLCE, PPP2R1A, PROCR, PTGES3, RENBP, RPS10, SORT1, UCHL3

Column: 41598_2024_51427_MOESM2_ESM.xlsx-16_shMfn1_TMZ_Jensen_Enrichr-Unnamed_387
Caption: DMSO and shMfn1 TMZ cells, respectively, detected in three replicates per condition (Supplementary Dataset **S1**)  Supplementary Dataset S1
Genes (15): AP2B1, APP, CACYBP, CHORDC1, CUL4B, HGS, IDH2, PTGES3, RENBP, RHOA, RPS10, RPS13, TRNT1, UBAP2L, UBE2L3

Column: 41598_2024_51427_MOESM2_ESM.xlsx-16_shMfn1_TMZ_Jensen_Enrichr-Unnamed_388
Caption: DMSO and shMfn1 TMZ cells, respectively, detected in three replicates per condition (Supplementary Dataset **S1**)  Supplementary Dataset S1
Genes (16): AHCYL2, AP2B1, APRT, CBX1, EIF4A1, EOGT, MAGOH, PPP1CA, RHOA, RPS13, SDHA, SKP1, SNRPD3, SPARC, TXNDC17, UCHL3

Column: 41598_2024_51427_MOESM2_ESM.xlsx-16_shMfn1_TMZ_Jensen_Enrichr-Unnamed_389
Caption: DMSO and shMfn1 TMZ cells, respectively, detected in three replicates per condition (Supplementary Dataset **S1**)  Supplementary Dataset S1
Genes (16): APP, APRT, ARFIP1, ARSA, CAPZA1, ECI1, ENAH, HMCN1, LGALS3, PDIA6, PLAA, RENBP, SKP1, SORBS1, SPARC, TBCA

Column: 41598_2024_51427_MOESM2_ESM.xlsx-16_shMfn1_TMZ_Jensen_Enrichr-Unnamed_390
Caption: DMSO and shMfn1 TMZ cells, respectively, detected in three replicates per condition (Supplementary Dataset **S1**)  Supplementary Dataset S1
Genes (16): ACTN1, APRT, ARSA, ATP6V1E1, CANX, COX6B1, ECI1, EIF2S2, ENAH, HNRNPA2B1, PITPNA, PPIB, PPP1CA, RPS14, SPARC, UBAP2L

Column: 41598_2024_51427_MOESM2_ESM.xlsx-16_shMfn1_TMZ_Jensen_Enrichr-Unnamed_391
Caption: DMSO and shMfn1 TMZ cells, respectively, detected in three replicates per condition (Supplementary Dataset **S1**)  Supplementary Dataset S1
Genes (15): ACTN1, CANX, CAPZA2, ECI1, FBXO2, HNRNPA2B1, IGF2R, NUDT5, PDIA4, PPID, PREP, RPS17, SNRPD3, STRAP, SYNPO

Column: 41598_2024_51427_MOESM2_ESM.xlsx-16_shMfn1_TMZ_Jensen_Enrichr-Unnamed_392
Caption: DMSO and shMfn1 TMZ cells, respectively, detected in three replicates per condition (Supplementary Dataset **S1**)  Supplementary Dataset S1
Genes (14): ALDOC, ATP6V1A, BROX, FBXO2, HMCN1, IFI30, LGALS1, PITPNA, QDPR, RPS11, STRAP, TCEA1, TUFM, UBE2L3

Column: 41598_2024_51427_MOESM2_ESM.xlsx-16_shMfn1_TMZ_Jensen_Enrichr-Unnamed_393
Caption: DMSO and shMfn1 TMZ cells, respectively, detected in three replicates per condition (Supplementary Dataset **S1**)  Supplementary Dataset S1
Genes (15): ALDOC, ATP6V1E1, B2M, BROX, CTNNB1, DDX6, HDGF, IFI30, NASP, NUDT5, PABPC1, PROCR, RPS16, TALDO1, TXNDC17

Column: 41598_2024_51427_MOESM2_ESM.xlsx-16_shMfn1_TMZ_Jensen_Enrichr-Unnamed_394
Caption: DMSO and shMfn1 TMZ cells, respectively, detected in three replicates per condition (Supplementary Dataset **S1**)  Supplementary Dataset S1
Genes (16): DNAJB11, GNAS, HDGF, IDI1, KRT7, LGALS3, MAPRE1, MFGE8, MPI, NUDT5, PABPC1, PNP, RPS10, SYNPO, TALDO1, UBE2L3

Column: 41598_2024_51427_MOESM2_ESM.xlsx-16_shMfn1_TMZ_Jensen_Enrichr-Unnamed_395
Caption: DMSO and shMfn1 TMZ cells, respectively, detected in three replicates per condition (Supplementary Dataset **S1**)  Supplementary Dataset S1
Genes (16): ALDOA, CD44, COPB2, COPG2, CYCS, EFTUD2, EOGT, KRT7, LGALS3, MFGE8, MIF, RPS11, RPS14, SNRPD2, TMPO, UBE2L3

Column: 41598_2024_51427_MOESM2_ESM.xlsx-16_shMfn1_TMZ_Jensen_Enrichr-Unnamed_396
Caption: DMSO and shMfn1 TMZ cells, respectively, detected in three replicates per condition (Supplementary Dataset **S1**)  Supplementary Dataset S1
Genes (16): ACTN4, ALDOA, B2M, CMPK1, COPG1, EIF2A, KHSRP, MAPRE1, MIF, RAB7A, RPS14, RPS17, RPS19, TXNDC17, UBA1, VCP

Column: 41598_2024_51427_MOESM2_ESM.xlsx-16_shMfn1_TMZ_Jensen_Enrichr-Unnamed_397
Caption: DMSO and shMfn1 TMZ cells, respectively, detected in three replicates per condition (Supplementary Dataset **S1**)  Supplementary Dataset S1
Genes (15): ACTN4, BTD, CD44, DYNC1I2, HADH, LGALS1, LGALS3, MAD2L1, MAN2B1, MAPRE1, PLAA, PPP2R1A, PSMD12, RPS10, SKP1

Column: 41598_2024_51427_MOESM2_ESM.xlsx-16_shMfn1_TMZ_Jensen_Enrichr-Unnamed_398
Caption: DMSO and shMfn1 TMZ cells, respectively, detected in three replicates per condition (Supplementary Dataset **S1**)  Supplementary Dataset S1
Genes (16): ACTG2, ARSA, BLMH, BTD, CD44, COPA, DAG1, DYNC1I2, PDIA3, PPA1, PPIB, RPS14, RPS16, SNRPD2, STX12, TMPO

Column: 41598_2024_51427_MOESM2_ESM.xlsx-16_shMfn1_TMZ_Jensen_Enrichr-Unnamed_399
Caption: DMSO and shMfn1 TMZ cells, respectively, detected in three replicates per condition (Supplementary Dataset **S1**)  Supplementary Dataset S1
Genes (16): ACTG1, ACTN1, APLP2, CDC37, CSTB, DYNC1I2, EIF2A, PNP, PPA1, PPID, PSMD14, RPS17, SAE1, SNRPD3, STX12, TRIM28

Column: 41598_2024_51427_MOESM2_ESM.xlsx-16_shMfn1_TMZ_Jensen_Enrichr-Unnamed_400
Caption: DMSO and shMfn1 TMZ cells, respectively, detected in three replicates per condition (Supplementary Dataset **S1**)  Supplementary Dataset S1
Genes (16): ATP6V1A, CDC37, COPE, CSTB, EFTUD2, FBXO2, HMCN1, LGALS1, PCNA, PCOLCE, PSMD13, RPL18A, SKP1, SNRPD2, STX12, TAGLN2

Column: 41598_2024_51427_MOESM2_ESM.xlsx-16_shMfn1_TMZ_Jensen_Enrichr-Unnamed_401
Caption: DMSO and shMfn1 TMZ cells, respectively, detected in three replicates per condition (Supplementary Dataset **S1**)  Supplementary Dataset S1
Genes (16): ARSA, ATP6V1E1, BROX, CSTB, DDX1, GALK1, HSD17B4, KHSRP, PCNA, PPP2R1A, RPS16, RPS19, RTN3, TAGLN2, TRNT1, VDAC1

Column: 41598_2024_51427_MOESM2_ESM.xlsx-16_shMfn1_TMZ_Jensen_Enrichr-Unnamed_402
Caption: DMSO and shMfn1 TMZ cells, respectively, detected in three replicates per condition (Supplementary Dataset **S1**)  Supplementary Dataset S1
Genes (16): ACTN1, AHCY, CHORDC1, COPB1, CRIP2, IDI1, KCTD12, KIF5B, LGALS3BP, PCNA, PNP, PPP2R1A, PTGDS, SDHA, TALDO1, VDAC1

Column: 41598_2024_51427_MOESM2_ESM.xlsx-16_shMfn1_TMZ_Jensen_Enrichr-Unnamed_403
Caption: DMSO and shMfn1 TMZ cells, respectively, detected in three replicates per condition (Supplementary Dataset **S1**)  Supplementary Dataset S1
Genes (16): AHCY, CAPN2, CST6, DAG1, FBLN1, FBXO2, GNAI2, KCTD12, KRT7, LAP3, MAGOH, PDIA6, PRKCSH, RPS11, SNRPD2, VCP

Column: 41598_2024_51427_MOESM2_ESM.xlsx-16_shMfn1_TMZ_Jensen_Enrichr-Unnamed_404
Caption: DMSO and shMfn1 TMZ cells, respectively, detected in three replicates per condition (Supplementary Dataset **S1**)  Supplementary Dataset S1
Genes (16): B2M, BROX, COX6B1, CST6, DAG1, DDX5, LAMC1, LAP3, MIF, NAPG, NDRG1, PURB, RPS19, SH3GL1, SNRPD3, TLN1

Column: 41598_2024_51427_MOESM2_ESM.xlsx-16_shMfn1_TMZ_Jensen_Enrichr-Unnamed_405
Caption: DMSO and shMfn1 TMZ cells, respectively, detected in three replicates per condition (Supplementary Dataset **S1**)  Supplementary Dataset S1
Genes (16): ACTN4, ARFIP1, ATP1B3, CST3, EZR, HMCN1, LPP, NAPG, PDIA4, PPP2R1A, PSMD12, PTS, RPS10, TALDO1, TLN1, YBX1

Column: 41598_2024_51427_MOESM2_ESM.xlsx-16_shMfn1_TMZ_Jensen_Enrichr-Unnamed_406
Caption: DMSO and shMfn1 TMZ cells, respectively, detected in three replicates per condition (Supplementary Dataset **S1**)  Supplementary Dataset S1
Genes (16): ATP6V0D1, ATP6V1E1, COPA, DAG1, ELAVL1, EZR, FBLN5, GNAI2, KRT7, LIMA1, PTS, RPS13, SDHA, SRRM1, TUFM, UBAP2L
